Source: Rummagene, which extracts columns of genes from supplementary tables. Genes are given as human symbols even where the study used another organism, and not in the table's order.

Genes (18): CCR7, CD14, CD19, CD27, CD38, CD4, CD8A, CTLA4, CXCR5, DPP4, ENTPD1, IL3RA, KLRB1, NCAM1, PTGDR2, PTPRC, SDC1, TIGIT
Column: jciinsight-11-202959-s284.pdf-2-Marker

Genes (5): CD27, CD38, CD4, ENTPD1, IL7R
Column: jciinsight-11-202959-s284.pdf-52-CD20

Genes (16): B3GAT1, CCR7, CD27, CD38, CD4, CD69, CTLA4, ENTPD1, EOMES, HNF1A, IL7R, ITGA4, KLRG1, KLRK1, NT5E, TOX
Column: jciinsight-11-202959-s284.pdf-145-T_Cell_Activation-Exhaustion_Panel_Large

Genes (51): CD27, CD40, CD40LG, CSF1, CSF2RA, CSF3, CXCL10, CXCL11, CXCL9, EGF, EGFL7, EGFR, FAS, FASLG, FLT3, FLT3LG, FLT4, IFNG, IFNGR1, IFNGR2, IFNL1, IFNLR1, IL10, IL11, IL12B, IL12RB1, IL13, IL15, IL17A, IL17C, IL17D, IL17F, IL17RA, IL17RB, IL18, IL19, IL1A, IL1B, IL2, IL20, IL22RA1, IL24, IL33, IL4, IL5, IL6, IL7, LIF, LTA, LTBR, OSM
Column: jciinsight-11-202959-s286.xlsx-Fig_2F-Unnamed_1

Paper: PMC13564073
